Paper: PMC11840971
Source: Rummagene, which extracts columns of genes from supplementary tables. Genes are given as human symbols even where the study used another organism, and not in the table's order.

Column: 12909_2025_Article_6865.nxml-Table_3-Terms
Genes (11): KRT9, KRT19, KRT16, KRT20, KRT18, KRT24, KRT15, KRT23, KRT10, KRT14, KRT17
